Source: Rummagene, which extracts columns of genes from supplementary tables. Genes are given as human symbols even where the study used another organism, and not in the table's order.

Genes (622): AAR2 ABCB10 ABCE1 ABI3 ABL1 ABRACL ACTR3 ACTR6 ADAM15 ADCK2 ADD3 ADNP ADO ADPRS ADSL AFTPH AGL ALDOC ALG3 ALG5 ALG6 ALKBH2 ANKMY2 ANXA1 AP1M1 APBA3 APLP2 APPL1 ARAP1 ARFGAP2 ARHGAP17 ARIH2 ARL1 ARL2 ARRDC5 ARSA ARSD ASCC2 ASCC3 ASXL1 ATM ATP11B ATP6AP1 ATP6V1C1 ATP6V1E1 ATXN1 B4GALT5 BABAM2 BAG6 BANP BAZ1A BBS7 BCKDHA BCL2L12 BICRA BICRAL BIRC2 BIVM BLCAP BORA BRD2 BSCL2 C11orf58 C18orf32 C1orf50 C4orf33 C6orf62 C8orf33 C9orf78 CA5B CAPZA1 CARM1 CASC3 CASP1 CAST CAT CCDC91 CCNH CCNL1 CCNY CCR7 CD164 CD300LF CD69 CD7 CDC23 CDC42SE1 CEP20 CERS5 CHMP5 CHST13 CHSY1 CITED2 CLIC4 CLIP1 CLK3 CLPX CMPK1 CNBP CNIH4 CNOT11 CNOT2 COASY COPB1 COPG1 COPS7B COPS8 COX4I1 COX7B CPEB2 CPNE1 CREBBP CRTC3 CRYZ CS CSF3R CSNK1E CTNNBL1 CTSO CUL4A CUL5 CUTA CYRIB CZIB DCPS DDHD2 DDX17 DDX28 DDX3X DEK DENND10 DENR DFFA DGCR6 DGUOK DHPS DHRS3 DHX36 DNAJC8 DNLZ DOCK10 DOCK11 DOCK8 DPH5 DSTN DTD1 DTX2 DUSP6 DYNLT3 EAF1 EDEM3 EDRF1 EEF1D EEIG2 EIF1AX EIF3M EIF4EBP3 EIPR1 ELOVL5 ENKD1 ENTREP3 EPS15 EWSR1 EXOC1 EXOSC7 EXOSC9 FAM13B FDFT1 FEM1A FH FIBP FIG4 FKBP3 FLI1 FOXJ2 FOXO1 FRG1 FYB1 FYTTD1 GALNT1 GAPVD1 GATAD2A GBP1 GBP5 GCHFR GNA13 GNPTG GPBP1 GPN1 GPR65 GPS1 GRAMD1A GRAP GSK3B GTF3A H1-0 HACD2 HACD3 HARS1 HAT1 HAUS4 HDAC2 HECTD4 HERPUD2 HIGD1A HINT2 HIPK2 HLA-DOA HMBS HMCES HMGB1 HNRNPH1 HNRNPH3 HNRNPUL1 HPCAL1 HPS6 HSDL2 HSP90AA1 HTRA2 IBTK ICE1 ID2 IDH3G IDI1 IER3IP1 IFI27L1 IGFLR1 IMMT IMP4 INF2 INTS1 INTS8 IQGAP1 IRAK1 ISOC1 IVNS1ABP JAK2 JMJD8 KAT2A KHDRBS1 KHSRP KIDINS220 KIF1B KLF4 KLHL2 KLHL36 KPNA3 KPNB1 KRTCAP2 LAMTOR4 LAP3 LARP7 LCLAT1 LCMT1 LGALS3 LRCH4 LRRC28 LRRC41 LRRFIP1 LRWD1 LSM3 LSM4 LSM6 LTO1 LUZP1 LY86 LYAR LYSMD2 LYST M6PR MAF1 MAK16 MAP4K2 MAP7D1 MAPKAPK5 MARCKS MBNL1 MBNL3 MBP MCOLN2 MCTS1 MED19 MED22 METTL17 MEX3C MFSD1 MFSD6 MGA MICU2 MIEF1 MINDY1 MOB1A MOB3A MOB3C MOB4 MPC1 MRM3 MRPL1 MRPL11 MRPL15 MRPL19 MRPL22 MRPL37 MRRF MS4A7 MSMO1 MTDH MTMR14 MTMR6 MTPN MTR MTX2 MUTYH MXD4 MYADM MYCBP2 MYG1 MYL12A MYO5A NAB1 NAE1 NCOA7 NDST2 NDUFAB1 NDUFC1 NDUFV2 NEDD9 NELFE NFE2L2 NFX1 NIPSNAP2 NLRX1 NMI NNT NOL12 NOP58 NPTN NSMCE1 NUAK2 NUDC NUDT3 NXT2 OFD1 ORC2 OSBPL8 OSGEP OSTC PABPC1 PAN3 PAPSS1 PARP9 PBDC1 PCED1B PCM1 PCMTD1 PCNX1 PCSK5 PCYOX1L PDHX PDPK1 PFDN5 PGAP2 PIGH PIGN PIK3CA PITHD1 PJA2 PLEKHB2 PLOD1 PNPLA8 POGLUT1 POLE3 POMP PPCS PPM1A PPM1G PPP1R12A PPP2R3C PPT1 PRCC PRDM4 PRDM8 PRKAB1 PRKDC PRKRIP1 PRMT5 PROSER1 PRPF18 PRR14 PSAP PSMA2 PSMD4 PSTPIP2 PTBP3 PTGER4 PTGES2 PTGES3 PTMA PTPN12 PTPN22 RAB11FIP2 RAB24 RAB40C RAB8B RABGAP1L RAD21 RAE1 RALBP1 RANGAP1 RAP1B RAP1GDS1 RAP2C RAPGEF2 RARS2 RB1CC1 RBBP7 RBM34 RBM45 RECQL REL REPIN1 RER1 RESF1 REXO4 RFC1 RHOA RING1 RNASE6 RNASEH2B RNASEL RNF115 RNF41 RNPEP RO60 ROCK2 ROGDI RP9 RPF1 RPL27 RPL9 RPN2 RPP21 RPS3 RPS6KC1 RPUSD2 RRP36 RRP8 RSRP1 RTN4 RXRB S100A6 SACM1L SAMD9 SAMD9L SCAMP2 SCAMP3 SCAND1 SCMH1 SCYL2 SEC24B SEC61A1 SEC63 SELENOF SENP6 SEPTIN7 SERF2 SERINC1 SETX SF3A3 SGF29 SHLD2 SIAH2 SIN3A SIPA1 SIRT1 SKA2 SKIC3 SLBP SLC25A12 SLC25A13 SLC25A14 SLC25A46 SLC33A2 SLC35A4 SLC35E3 SLC37A4 SLC39A3 SLC43A2 SLC71A2 SLC8B1 SLC9A1 SLFN11 SLK SLU7 SMARCE1 SMC4 SMNDC1 SNAP23 SNAPC2 SNU13 SNX10 SNX11 SNX14 SON SP4 SPG11 SPOUT1 SPSB3 SPTBN1 SQLE SQSTM1 SRF SRP9 SRPRA SRSF10 SS18 SSB SSBP1 STAT1 STAU1 STK26 STRAP STRIP1 STX2 STXBP5 SUMO2 SYF2 SYNE2 SYNJ1 TANK TARS1 TBL1X TCEAL3 TCEAL4 TCEAL8 TCP1 TDP1 TDRD7 TERF2IP TIAL1 TIMM22 TM2D1 TMED7 TMEM203 TMEM205 TMEM245 TMEM256 TMEM42 TMEM71 TMEM79 TMT1A TMUB2 TPM3 TPRG1L TRAF3IP2 TRAPPC10 TRAPPC11 TRAPPC8 TRIT1 TRMT10B TSC22D2 TSSC4 TST TTC17 TUBB TYW1 UBA52 UBE2I UBE2M UBE2Q2 UBE4A UBLCP1 UBQLN2 UFM1 UGP2 UHMK1 UIMC1 UNC119 USF1 USP1 USP16 USP39 USP48 USP7 VCPIP1 VEGFB VEZT VMA12 VPS36 VRK1 WAC WDR18 WDR48 WIPF1 WRNIP1 WSB1 WSB2 XAF1 XPO7 YWHAB YY1AP1 ZC3H4 ZCWPW1 ZDHHC16 ZFP36L1 ZNF146 ZNF266 ZNF281 ZNF296 ZNF395 ZNF430 ZNF622 ZNF672 ZNF689 ZNF721 ZNF75D ZNF787 ZNF83 ZNF91 ZP3 ZSWIM1 ZUP1
Column: 1742-4933-11-2-S1.xlsx-Sheet1-Unnamed_1
Caption: with the highest correlation coefficients were EIF4BP3 (Pearson’s r = -0.327), LSM4 (r = -0.3**1**)  Additional file 1: Table S1Transcripts correlated with anti-CMV IgG titres in nonagenarians. List of all transcripts whose expression correlates with the level of anti-CMV IgG titres in nonagenarians (Pearson’s correlation coefficient > 0.2036, FDR < 0.20)  Click here for file

Paper: PMC3914367
